Paper: PMC10690098
Gene lists read by software from the paper's tables and supplementary files (Rummagene). Names were converted to human gene symbols, whatever the organism studied; row order is not kept.

Column: can-23-2545_supplementary_table_s6_suppst6.docx-0-Supplementary_Table_S6_antibodies_used_for_immunoblotting
Caption: Supplementary Table S6. antibodies used for immunoblotting  Click here for additional data file
Genes (6): EZH2, GAPDH, KRT14, KRT7, MYC, NUTM1
